Paper: PMC7248204
Source: Rummagene, which extracts columns of genes from supplementary tables. Genes are given as human symbols even where the study used another organism, and not in the table's order.

Column: fphys-11-00403.nxml--Correlation_Ptx3
Caption: inflammatory and fibrotic players such as S100β and HMGB1, TLR5, IL-6, MMP9, and TRAF6 (**Table 2A**)  Statistical analysis of pentraxin (PTX)3 expressionAgeMMP9HMGB1S100βIL-6NF-κBTLR5Foxp3IL-33TRAF6ATG7TLR9
Genes (7): TLR5, IL6, HMGB1, TLR9, MMP9, TRAF6, ATG7
